Paper: PMC7802323
Gene lists read by software from the paper's tables and supplementary files (Rummagene). Names were converted to human gene symbols, whatever the organism studied; row order is not kept.

Column: 12951_2020_765_MOESM1_ESM.docx-0-Symbol
Caption: (CoFe2O3) chemically bonded to rhodamine isothiocyanate dye (RITC) and coated with a silica shell [**1**]  Additional file 1: Table S1. Ingenuity Pathway Analysis-based profiles of transcriptomic network-related genes in MNPs@SiO2(RITC)-treated cells. Table S2. RT-PCR and real-time PCR primer sequences for genes encoding transcriptomic network-related genes. Figure S1. Determination of size and homogeneity for MNPs@SiO2(RITC) and silica NPs using transmission electron microscope (TEM) analysis. TEM images of MNPs@SiO2(RITC) (a) and silica NPs (b). Scale bar = 50 nm. Figure S2. Evaluation of cytotoxicity in silica NPs and MNPs@SiO2(RITC) treated HEK293 cells. HEK293 cells were treated with silica NPs and MNPs@SiO2(RITC) for 12 h. The changes in cell viability were evaluated with MTS. Data represent mean ± SD of three independent experiments. N.S: Not significant. Figure S3. Low magnification laurdan GP images. Merged DIC and TIRFM images (upper panel) of HEK293 cells. Distributions of MNPs@SiO2(RITC) are shown in each lower panel. GP distributions ranged from −1.0 to 1.0. Scale bar= 2.5 µm. Figure S4. ROS generation in silica NPs and MNPs@SiO2(RITC)-treated cells. Evaluation of intracellular ROS generation using DCFH-DA after 12 h silica NPs and MNPs@SiO2(RITC) treatment in HEK293 cells. The intensity of non-oxidised DCFH-DA was used as a blank. Data represent mean ± SD of three independent experiments. *p < 0.05 vs non-treated control, #p < 0.05 compared between 0.1 and 1.0 µg/µl of NPs-treated cells. N.S: Not significant. Figure S5. Transcriptomic analysis of microarray in HEK293 cells treated with MNPs@SiO2(RITC) for 12 h. Network of lipid peroxidation and focal adhesion related genes was constructed algorithmically by IPA. (a) Transcriptome network of 0.1 µg/µl MNPs@SiO2(RITC)-treated cells and (b) prediction analysis for the network. Red and green areas indicate up- and downregulated genes, respectively. Orange and blue colours indicate activation and suppression. The lines indicate indirect (dotted) or direct (solid) relationship. Differentially expressed genes obtained from microarray data (genes with > 3-fold change) are shown. Figure S6. Metabotranscriptomic analysis of microarray and metabolite profiles in cells treated with 0.1 µg/µl MNPs@SiO2(RITC) for 12 h. (a) Lipid peroxidation and focal adhesion related genes and metabolites network were constructed algorithmically by IPA in 0.1 µg/µl MNPs@SiO2(RITC)-treated HEK293 cells and (b) prediction analysis for the network. Red and green areas indicate up- and downregulated genes, respectively. Orange and blue colours indicate activation and suppression, respectively. The lines indicate indirect (dotted) or direct (solid) relationship. Differentially expressed genes obtained from microarray data (> 3-fold change) and disturbances in metabolic profile (> 20% change) are shown. Figure S7. Metabotranscriptomic analysis of microarray and metabolite profile in cells treated with 1.0 µg/µl MNPs@S [...]
Genes (52): ACHE AKAP12 APOB APOE BCL2 C3AR1 CAT CD44 CDC42BPA CR2 CRKL CTTN FGFR2 FN1 ITGB1 ITGB1BP1 JAG1 KDR KL LDLR LIMS1 MAPT MCF2 NCK1 NFE2L2 NOS1 NOS2 NOX4 PDPK1 PEAK1 PON1 PPARA PRKCA PRKCE PRKCI PSEN1 PTGER3 PTGER4 PTK2B PTPN1 PTPN11 PTPRJ PXN RHOA RHOB S1PR1 SLC9A1 SMAD3 SNCA SOD2 TGFB1 TGM2

Column: 12951_2020_765_MOESM1_ESM.docx-1-Symbol
Genes (5): C3AR1 GAPDH LIMS1 NCK1 SOD2
